Paper: PMC8699628
Source: Rummagene, which extracts columns of genes from supplementary tables. Genes are given as human symbols even where the study used another organism, and not in the table's order.

Column: cancers-13-06232.nxml--Gene_Names
Caption: of several CSC-related genes were significantly altered by Efavirenz treatment and are displayed in **Table 1**  CSC-related genes involved in Efavirenz-induced cancer responses for triple-negative breast cancer cell lines (MCF10A, MCF10AT, MCF10CA1α and MDA-MB-231)PROCRMED8DMXL2CHMP4BACSL3FASNSCD
Genes (7): ACSL3, CHMP4B, DMXL2, FASN, MED8, PROCR, SCD
